Gene lists read by software from the paper's tables and supplementary files (Rummagene). Names were converted to human gene symbols, whatever the organism studied; row order is not kept.

Genes (26): PER1, PARG, STK36, SRF, HLA-B, ILF3, GC, SERPINA3, EPS8L1, APCS, HP, XPNPEP1, PCDH17, FRS3, AMPH, USP32, CLU, FGG, CP, AZGP1, PTPRJ, SERPINB5, C3, IGSF21, PIK3R2, F7
Column: 1479-5876-11-281.nxml--Gene_Name
Caption: matched on greater than 60% of the spot maps, had a fold change > 1.**2**  Proteins showing differential responsesPER1PCDH17STK36USP32PARGPTPRJCPPIK3R2C3XPNPEP1EPS8L1FRS3IGSF21F7FGGSERPINA3ILF3SERPINB5HLA-BAZGP1GCHPCLUKIR3KL3APCSAMPHSRF

Paper: PMC3827499
